Gene lists read by software from the paper's tables and supplementary files (Rummagene). Names were converted to human gene symbols, whatever the organism studied; row order is not kept.

Genes (104): ACOT9, ACSF2, AGO4, ALPL, ARL17B, ASAH1, ATP8B4, BSDC1, CCDC126, CCDC137, CD302, CDC25B, CEP85L, CLEC7A, COX15, CPNE1, CRISPLD2, CSF2RA, CSGALNACT1, CXXC5, CYBRD1, DBP, DDX39A, DHRS12, DHX37, DNASE1L1, DNMT1, DYNLT1, EFEMP2, ENGASE, EPC1, ETS1, FEZ2, FHL3, FPR1, GDAP2, GDF11, GPR137B, GPR34, GRB2, GTPBP6, GYG1, HADHB, HAUS4, HCLS1, HLA-B, HLA-E, HSDL2, HSPA5, IBA57, IFITM3, IGSF6, INPP5D, JAK2, KHSRP, LIME1, MBD3, MGME1, MR1, MTFP1, MTM1, MZF1, NCF2, NCOR2, NDUFS7, NR2C2, OS9, OSBPL11, PCTP, PDK4, PECAM1, PELP1, PIK3C2A, PLSCR1, PLXNC1, PNPLA8, POLR3H, PPRC1, PRKCD, PRR13, REPIN1, RGS18, RNASE2, RNASE4, SCRIB, SLC38A2, SPTLC1, STAT1, STOM, SVIL, TBXAS1, TIPE2, TMIGD3, TP53BP2, TRIB2, TRMT1, TSC22D3, UBE2L6, USE1, VARS2, XAB2, ZDHHC8, ZNF224, ZNF30
Column: Table_1.DOCX-0-Gene
Caption: including 37 upregulated and 69 downregulated genes in GSE104687 and GSE143272 (Figures 2B–C and **Supplementary Table 1**)  Click here for additional data file

Genes (20): ADORA3, CLEC7A, CSF2RA, DNMT1, ETS1, FPR1, GRB2, HCLS1, HLA-E, HSPA5, INPP5D, JAK2, NCF2, NCOR2, NR2C2, PDK4, PECAM1, PRKCD, RGS18, STAT1
Column: fnagi-14-1047908.pdf-0-MNC

Genes (20): ACSF2, CLEC7A, FPR1, GRB2, HADHB, HLA-B, HLA-E, HSDL2, JAK2, NCF2, NCOR2, NR2C2, PDK4, PPRC1, PRKCD, STAT1, STOM, SVIL, TRIB2, TSC22D3
Column: fnagi-14-1047908.pdf-0-EcCentricity

Genes (20): ADORA3, CLEC7A, CSF2RA, DNMT1, FPR1, GRB2, HCLS1, HLA-E, HSPA5, IGSF6, INPP5D, JAK2, NCF2, PECAM1, PRKCD, RGS18, RNASE2, STAT1, TBXAS1, TIPE2
Column: fnagi-14-1047908.pdf-0-MCC

Genes (12): ADORA3, CSF2RA, DNMT1, ETS1, HCLS1, HSPA5, INPP5D, NCOR2, NR2C2, PDK4, PECAM1, RGS18
Column: fnagi-14-1047908.nxml--MNC
Caption: The detailed description of the top 20 genes ranked in cytoHubba was provided in **Table 1**  The top 20 genes ranked in cytoHubbaNCF2PECAM1CLEC7AJAK2STAT1RGS18FPR1INPP5DHCLS1ADORA3CSF2RAPRKCDRNASE2GRB2HSPA5IGSF6TNFAIP8L2TBXAS1HLA-EDNMT1

Genes (12): HADHB, HLA-B, HSDL2, NCF2, NCOR2, NR2C2, PDK4, PPRC1, STOM, SVIL, TRIB2, TSC22D3
Column: fnagi-14-1047908.nxml--EcCentricity

Genes (12): ADORA3, CSF2RA, DNMT1, HCLS1, HSPA5, IGSF6, INPP5D, PECAM1, RGS18, RNASE2, TBXAS1, TIPE2
Column: fnagi-14-1047908.nxml--MCC

Paper: PMC9686289
